Paper: PMC10321094 (part 8 of 15)
Gene lists read by software from the paper's tables and supplementary files (Rummagene). Names were converted to human gene symbols, whatever the organism studied; row order is not kept.

Column: final_pnc_supptables_bhad142.xlsx-Table_S14-Unnamed_85
Caption: HumanHap550 Genotyping BeadChip v1.1, Illumina HumanHap550 Genotyping BeadChip v3, and the Affymetrix AxiomExpress platform (**Supplementary Table 1**)  Click here for additional data file
Genes (194): TRAPPC6B, IER3IP1, SLC20A2, PNPO, EFHC1, FANCE, PMS1, NSD2, MME, KCNJ11, IFIH1, ATXN10, STAT4, FRRS1L, PADI2, ADSL, PIGA, HSD17B4, FGF14, RFC1, ARSI, AARS2, PTPN11, KIDINS220, SLC35F1, GABRA1, PFKM, GNAQ, FGFR1, PDE8B, EIF2B3, BTF3L4, SCN2A, AP1S2, NOTCH3, DHCR24, ZIC1, ALDH18A1, GLUL, DNA2, DCAF17, ZSCAN2, PANK2, EEF2, TXN2, CDK19, GLI2, WARS2, RNASEH2C, ATXN7, CLPB, FGF12, FOXP1, UQCRH, KMT2A, NUDT4, NUP50, MID1, TAF1, RNASEH1, SDHD, VCP, TPI1, RAB7A, ACOX2, CLCN2, KLHL7, UCHL1, GAN, SMG9, NF1, DYNC1H1, ATXN2, SACS, PRRT2, MLH1, LRPPRC, CHD7, BCL2L2, RNF125, GTF2H5, NDUFV1, SYNGAP1, NDUFV2, WSB1, MICU1, SETD2, HACE1, SNRPN, DSE, SEMA4A, EIF4G1, ATP1A3, GNB3, SMARCE1, MGLL, ARID1B, LONP1, PRKDC, RAB3GAP2, SCN3A, ALG2, FNBP1, TTR, CCR1, TBC1D24, FGFR3, HNRNPA1, MRE11, FOXN2, KIF11, WDR48, PBXIP1, EDN3, RTL6, CSRP1, SEMA3A, TF, FGF8, GORAB, SPRY4, SDHA, H2AC15, WASF3, MPLKIP, PYCR1, CEP55, AP5Z1, MITF, APC, SLC12A5, MIPEP, CHEK2, SCN9A, DCAF7, SDHAF2, TTC19, PRSS12, ADK, CLN5, SCNN1G, NFKB2, SCP2, NEFL, EIF1AX, GJB1, NODAL, KCNQ3, MED12, WASF1, GLI3, LTBP3, SLC52A2, SMARCB1, HSPG2, GPBP1L1, HPCA, CIZ1, FGFR2, PAQR8, BRAF, TUBB3, SLC52A3, SQSTM1, PIK3CA, GK, PKP4, CHRNA7, NALCN, RPL18A, HRAS, PGAP1, AKT1, PLCB4, KLLN, ARL13B, CRYAB, VRK2, PLAA, JPH3, NPAP1, ACOT7, FMN2, ABCD4, FH, GUCY1B1, MBTPS2, SRPX2, MAPK10, PRPH, HECW2, KCNT2, TUBB4A, FRMD4A

Column: final_pnc_supptables_bhad142.xlsx-Table_S14-Unnamed_86
Caption: HumanHap550 Genotyping BeadChip v1.1, Illumina HumanHap550 Genotyping BeadChip v3, and the Affymetrix AxiomExpress platform (**Supplementary Table 1**)  Click here for additional data file
Genes (193): NDRG1, EEF1A2, KCNJ13, FKTN, MSTO1, NDUFS4, CEP126, ATAD1, RRP15, CYP2U1, MRPS6, KCNT2, RAD21, PRF1, MGAT2, VHL, HYLS1, MAP2, SLC4A10, CC2D2A, NEK1, USH2A, LIPT2, UBAC2, AMPD2, PEX19, GNAS, SASS6, RPS14, SPC24, CYFIP2, PHYH, PAFAH1B3, MAFB, IARS2, CLCN7, NFIX, SUMF1, SCN1A, ASPM, ATXN10, DNM1, ZNF483, PLCB1, MLH3, NEUROD2, SLC4A8, SPTBN4, ERCC8, PHLDA1, ITPA, FYN, TTBK2, GTF2I, MPPED2, UNC13A, ZDHHC6, FGFR2, SALL1, SLC18A2, PTCH2, ABHD12, SMAD3, CYP7B1, RPL32, ALDH18A1, SLC35A2, ARL13B, CLN6, ENTPD1, PMPCA, KCNA2, DPP6, ADSL, PRNP, ARID1B, GABRA1, PCDH19, NLGN4X, MTRR, KIAA1586, SDHB, SMG9, DNAJC5, SLC9A6, SCN3A, KLHL7, SOX6, FGFR3, RUNX1T1, WDR48, XKR4, ZNF536, CTSH, CEP120, ACTR1A, GMPPA, CPLX1, SEC14L2, MTMR2, EDNRB, ADK, IRGQ, PNPT1, PUS7, RSRC2, PPM1D, FANCA, KISS1R, TAF4B, AP4S1, HERC4, ARNT2, SLC30A9, FBP1, SPG21, TRAPPC6B, MAP3K1, KATNIP, KLRC4, NDUFS2, ELOVL4, BRCA1, CABP1, PGAP1, CTNS, HNRNPR, PLA2G6, PIGA, KMT2A, BRAF, TSEN34, ACSL6, MYG1, GPT2, ATXN3, MBTPS2, AHCY, DHCR24, CLN3, JRK, KCNC3, HACE1, DKC1, TBC1D24, WARS2, DDHD1, IFT80, DNM2, SIL1, KLHL15, SHROOM4, FDX2, ITM2B, SNAI2, GTF2H5, VCP, FHL1, TAF1, DHCR7, SLC20A2, KCNQ1, WDR73, TPP1, DLX1, CTNNA2, PRR18, MTMR14, ITPR1, TUBGCP6, CRB1, WASHC5, TOMM40, PAK1, DHFR, SGPL1, DUSP3, SLC25A1, BAP1, TTPA, CUL4B, ZBTB4, UCP2, NFIB, BMP4, NGLY1, FGFR1, NFIA, SC5D, SHPK, ZEB2, CDC73, AFG3L2

Column: final_pnc_supptables_bhad142.xlsx-Table_S14-Unnamed_87
Caption: HumanHap550 Genotyping BeadChip v1.1, Illumina HumanHap550 Genotyping BeadChip v3, and the Affymetrix AxiomExpress platform (**Supplementary Table 1**)  Click here for additional data file
Genes (191): SLC35A2, SDHC, RAP1GDS1, ARX, SHROOM4, TCF3, COL2A1, DLD, RB1CC1, TP53RK, NSMF, NEDD1, TBC1D24, REEP2, MKS1, SMAD4, BRAF, FGF14, AKT1, FAM217B, TPP1, BCAP31, TTYH2, ARHGEF9, MLH3, MAP6, CEP126, INO80E, MPV17, MTFMT, TYROBP, DHCR24, WHRN, KCNQ2, SATB2, SLC30A9, ALDH3A2, SPRYD3, TUBB6, FGF8, PIK3R2, FKTN, AHCY, KIF14, ZKSCAN3, MLH1, KCNC3, MRPS22, KIAA0753, STIM1, KCNB1, KCNA2, EIF2B2, GLI3, KCNQ1, FAT2, MRPS34, SAMD9L, ALDH18A1, TIMM8A, SDHA, ATAD1, RPS18, TMEM70, GM2A, PLA2G6, MEF2C, MTFR1L, NANOS1, DGUOK, AARS2, PMM2, ELN, PAFAH1B1, C12orf76, RBM8A, IFIT1, AGA, DOCK7, PRRG3, ZFYVE26, SMCHD1, ATXN1, ZNF385D, TTBK2, CC2D2A, EP300, SCN3A, TNKS, PEX16, TOMM40, SLC25A19, RAB3GAP2, DKK1, CEP41, SQSTM1, BUB1, FANCC, NECAP1, RNASEH2C, CACNA1G, BIN1, GNRH1, POU3F2, CCT5, TUBA1A, GLE1, CHMP2B, PEX2, FLVCR1, SCARB2, MFSD2A, MME, OTUD6B, ZNF875, KARS1, TUFM, NMB, UBTF, ARSA, NGF, SEC24C, EPCAM, IGF2, KLF7, RIN2, NR0B1, NPAP1, PIBF1, ACTR2, LGI3, ALG13, ANTXR1, MBIP, MICU1, NBPF12, ADSL, AASS, JADE2, SINHCAF, SC5D, GNAI3, PANK2, TXN2, ABCC6, ABCF1, AP1S2, SLC12A5, USH2A, RND3, PHACTR1, ARL6, CHEK2, NCAM1, GPR37L1, HERC2, COG1, HSPB1, ALDH5A1, RAB3GAP1, HYLS1, TNXB, PRPS1, FGFR1, VPS13D, RPL35, GNAS, ADD3, COL3A1, UCHL1, SPRY4, ALPL, KMT2A, SS18, GORAB, FH, SLC25A1, NF1, KCND3, SEMA4A, PRNP, EIF4EBP2, SCN1A, PACS1, SCP2, MBP, STX1B, GNG3, PLAA, CLTC, SYNJ1

Column: final_pnc_supptables_bhad142.xlsx-Table_S14-Unnamed_88
Caption: HumanHap550 Genotyping BeadChip v1.1, Illumina HumanHap550 Genotyping BeadChip v3, and the Affymetrix AxiomExpress platform (**Supplementary Table 1**)  Click here for additional data file
Genes (189): SCN3A, PGAP1, AP1S2, INF2, HECW2, HOMER2, MYSM1, CLN3, MMP2, NF1, ADSL, ASXL3, KIF5A, KCNT1, GM2A, PLA2G6, PRX, SDHB, ACSL4, FH, GSTM2, ARNT2, CLTC, DIAPH3, FANCB, C2orf68, FRMD4A, SQSTM1, CLN5, ST3GAL5, GLRX, FBP1, GAD2, FHL1, CEP126, KCNQ1, RECQL4, CEP135, ATXN7, CPT1C, SPCS1, GLI3, MAST1, FANCD2, FLI1, SLC1A2, VCP, MAPRE2, ZNF516, ABCD1, PPP3CA, ATXN1, LPIN1, FKBP1A, FRRS1L, FGD1, POLR2B, RFWD3, WAC, ZCCHC7, DNAJC12, SAMD5, SON, OPA1, HIRA, PMS1, BRAF, TBC1D24, ESCO2, SYNJ1, AMFR, EIF2B4, MEN1, TTR, AP3D1, MPZ, FGFR1, PNPLA6, PRKG1, NPAS3, HADHA, SEC11A, SURF1, COLEC11, PI4KA, PACS2, RMND1, COG6, COQ8A, RPS23, SUMF1, IL23R, SEMA3A, BSCL2, SBF1, SLC25A15, B9D1, EDNRB, SCARB2, SYCE1, DENND5A, STXBP1, NRXN1, SORL1, HSD17B4, BTG1, TECPR2, EIF2B5, BMPER, CHST3, DDOST, ARL3, KMT2A, RIOX1, EFHC1, FBXO7, ATXN3, BUB1B, ANKS1B, MME, PRKAR1A, ALAD, BLTP1, GJA1, ATXN10, ROBO1, HACE1, SCN8A, ICAM5, DTNA, SYNGAP1, PMS2, RAB11A, TPI1, CCDC22, NOVA2, PIGH, PIGT, SCN2A, TRAK1, IFT80, PRRG1, TSC22D2, UBE2A, ATPAF2, GPSM2, ASPM, SMARCB1, PPP2R1A, HSPD1, CNGB1, CCR1, NSRP1, DLAT, SDHA, FLRT1, VGF, FOXG1, FUS, TSPYL2, IYD, PIEZO2, MFN2, PUM1, NALCN, AHCY, BPTF, PITPNM2, GOLGA8A, SAMD9L, PDCD10, HSPB8, PHYH, CC2D2A, NDUFA13, KCNB1, ABCC8, ACTR3, RNF216, CLCN4, HFM1, NUP50, TRMT5, NBR1, CARS2, SEMA4A, ATXN2, TMTC3, B4GALT1

Column: final_pnc_supptables_bhad142.xlsx-Table_S14-Unnamed_89
Caption: HumanHap550 Genotyping BeadChip v1.1, Illumina HumanHap550 Genotyping BeadChip v3, and the Affymetrix AxiomExpress platform (**Supplementary Table 1**)  Click here for additional data file
Genes (188): TBK1, TMCO1, COG5, SCN3A, ALDH5A1, RUSC2, STS, DENND5A, CCDC93, RAI14, ST3GAL5, TLK2, UCP2, DOCK6, TNFRSF1A, GRAMD1B, SURF1, RAI1, SAMD9L, CIZ1, NDUFS3, PMP22, TUBB3, DES, BAP1, HNRNPR, ROCK2, ATRIP, UBE3A, GSTM2, ATPAF2, TP53RK, KIF14, DLD, ST6GALNAC6, ALG14, MEIS2, SCN1A, KIF5A, COG6, CDON, HSDL1, FAH, KCNAB2, PLA2G6, CTNNB1, VPS33B, COQ8A, BMP4, PEX5, ABCD1, HADHB, HCRT, FIG4, SLC7A6, GNAO1, MGAT2, SCN2A, FGF8, FGF12, ATXN2, ATXN3, OCLN, QKI, FH, ASPM, HSPB8, ETHE1, NDFIP1, ABCC8, NUS1, GPC3, SNCAIP, INTS7, ATCAY, WDR73, TUFM, SLC13A5, MED17, PLEC, LRP5, AP5Z1, BRPF1, ABHD12, CCDC88C, SYNJ1, YARS1, OGT, CNGA3, AFG3L2, PTS, TREM2, PLCB4, DDX11, SLC9A6, DNA2, CLTC, AKT1, AP1S2, RPL36AL, PGAP1, STXBP1, TTC8, APC2, UBE2T, HACE1, SC5D, RAB7A, BLTP1, DYNC1H1, BRCA1, FGFR3, SPG21, NPAP1, KCNJ10, COL11A2, CCDC88A, ARRDC3, ACVR1B, ATXN1, TBCK, LIPE, ERLIN2, ARID2, HPGD, SLC2A1, GNRHR, RAB3GAP2, RAD51AP1, FGFR2, ANKS1B, ALDH18A1, ATXN10, POLR3A, EEF1A2, FLII, RAB18, BMPR1A, MAST1, RECQL4, SS18L2, SNX14, HYLS1, FANCE, CDC45, CC2D2A, PPP2R3A, SDHD, MCTP1, PANK2, GPSM2, ANKRD40, PIP4K2B, CA2, ARL6IP1, ASL, ARL13B, MME, SEMA4A, AARS2, QSER1, PCNT, FANCF, WDR35, KMT2A, PMPCA, PYCR1, FGF14, GNAS, BPTF, COL4A1, PLAA, TRIP4, CSRP1, NEFH, ZNF592, MRE11, KIT, KCNB1, SLC30A9, COG1, SOD1, ARMH4, ID2, PADI2, KLHL7, MIPEP, SPAG9

Column: final_pnc_supptables_bhad142.xlsx-Table_S14-Unnamed_90
Caption: HumanHap550 Genotyping BeadChip v1.1, Illumina HumanHap550 Genotyping BeadChip v3, and the Affymetrix AxiomExpress platform (**Supplementary Table 1**)  Click here for additional data file
Genes (190): ALDH6A1, ALG13, FBXO38, ITPA, ATL1, PRRT1, UCHL1, PIBF1, HAMP, PHGDH, AP1S2, DLAT, DCHS1, TBCE, MME, KCNJ11, IFIH1, FBXO7, KCNA4, ST3GAL5, MRPS14, GNAI3, RACGAP1, SYNJ1, HIRA, WDR35, APC, PLA2G6, DOCK6, RAC1, THPO, HNRNPUL1, NLGN4X, FGF8, ANK1, VAMP1, SLC16A2, FAR1, EDIL3, MAGEL2, MLH1, CLIC2, KITLG, GJB1, MEFV, PRKAR1A, RNASET2, AHR, TUBA1A, SELENOP, PEX2, VCP, TUBB4A, RAPGEF2, HSD17B4, TNXB, GPC4, OCLN, CTSD, ALDH18A1, HIBCH, GAN, KPNA3, PGAP1, ARID1B, MIPEP, CACNA1A, IFNAR1, SMARCC2, KCND3, RSRC1, SLC30A10, SQSTM1, TIMM8A, AAAS, RCC2, ARHGAP31, MOG, SACS, GTF2I, NTN1, SLC12A5, NDUFA12, CHST3, FKTN, AKT1, HNRNPA2B1, GPT2, LTBP3, SEC24C, TMCO1, PSMG2, KMT2A, SLC52A2, STXBP1, UBE2A, EFEMP2, AP3D1, SCN3A, CCND2, ID2, ARHGAP26, DYNLT2B, SDHD, NODAL, HARS1, LMNA, ENG, CDC45, IFT80, DENND1B, MERTK, ATAD3A, CLCN2, CNTNAP4, MBTPS2, ABCD1, HSPG2, POMT2, KIF5A, GORAB, KIF5B, SLC35A2, BUB1B, SURF1, DDX27, ADD3, FGFR1, WDR45, TRAPPC12, PEX16, COG1, MACF1, KY, MLXIPL, ME2, AMPD2, ACVR2A, CC2D2A, NGLY1, HSPB8, TUBB3, LIPT2, ATXN2, FANCB, NUS1, TAF1, KIDINS220, ENTPD1, NOTCH3, NALCN, CDH2, USH2A, DHCR7, PTPRA, KCNC3, VPS35, AFG3L2, RNASEH2C, MAD2L2, SLC30A9, UBXN4, CEP41, RUSC2, ADK, ATP1A2, EEF1A2, NDRG4, KIF14, KIF7, KYNU, TRAPPC9, SUN2, HSPB1, HSPA13, PMM2, BMERB1, FGF14, SCN8A, ALPK3, UNC13A, ATXN10, FTO, PYCR2, TOMM40, TLE4, KIRREL1, APP, FGF12, BRCA2

Column: final_pnc_supptables_bhad142.xlsx-Table_S14-Unnamed_91
Caption: HumanHap550 Genotyping BeadChip v1.1, Illumina HumanHap550 Genotyping BeadChip v3, and the Affymetrix AxiomExpress platform (**Supplementary Table 1**)  Click here for additional data file
Genes (178): TBL2, RTN2, ADSL, KMT2A, NME1, MASP1, EIF2B3, SMARCC2, BIN1, ZDHHC15, SNX10, POMK, FHL1, SALL1, ARFGEF1, USH2A, RARS2, ARID1B, IER5, TAF1, FANCG, NDRG1, ATP6AP2, SREBF2, PHACTR1, PSMB7, DES, PRNP, CIITA, ZBTB7A, AP1S2, SOX11, RNASEH2C, NGLY1, CHD7, DNM2, CLN5, DSTYK, PEX19, MAGI1, NUP133, DACT1, HADH, TMEM231, TUBB3, PRDX1, GMPPB, BUB1B, PIBF1, SCN8A, HESX1, KATNIP, EPG5, NEGR1, GRIN2A, MUS81, PEX5, FGF12, GSN, ALDH5A1, MLH1, LRP5, EBP, IFT20, PTRH2, ACYP1, RAB3GAP2, CLPB, AKAP12, CSF1R, RAPGEF5, AP4E1, HDIP1, AKT1, FGFR1, RNASEH1, PEX16, NSDHL, NLGN4X, MEN1, CNTNAP2, PMS1, RUNX1T1, PROKR2, COL1A1, MEIS3, DNAJC12, GNAQ, PTS, TBC1D24, FGF14, RNF24, POLR3B, TAOK3, MICU1, REPS2, NAXD, SNAP25, MME, NIPA1, RMND1, PLCB1, AMT, ARL13B, SHROOM4, SPAG9, CLCN2, HRAS, CCDC78, ATXN10, ARVCF, ATXN1, CYP2U1, SAMD9L, ARHGAP31, DEAF1, ZNF280C, FOXN2, NDUFV1, TAT, MEGF10, H2AC16, UBTF, BRAF, CNTN2, FKTN, UBE3A, SMARCE1, CYP7B1, EPHA4, SCN3A, PCGF5, KCNQ2, CTDP1, CBX2, PCDH19, HACE1, IKBKG, TAF2, SUFU, AIFM1, NEFL, KRAS, VCP, TBCK, THADA, KCNT1, SLC9A6, SLC30A9, IFT80, ATXN2, SV2B, IL23R, HSPB8, GMPPA, GTF2IRD2, SMARCA1, AHCY, SBF1, TTYH2, DCPS, DST, ATAD3A, TMEM163, FGFR3, SLC52A2, GLDC, NPHP3, TUBB4A, DYNLRB1, TRAPPC12, NDUFS8, CTSA, ASNS, CTTN, FANCA, CYP46A1, ST3GAL5

Column: final_pnc_supptables_bhad142.xlsx-Table_S14-Unnamed_92
Caption: HumanHap550 Genotyping BeadChip v1.1, Illumina HumanHap550 Genotyping BeadChip v3, and the Affymetrix AxiomExpress platform (**Supplementary Table 1**)  Click here for additional data file
Genes (182): FGFR1, KIAA1549, TMEM168, GOT1, NIP7, GPR37L1, SOX12, SNCB, IGFBP5, PMS2, CDC45, WDR73, ARPC5, DNMT1, C2CD3, RMND1, GPC4, TRIM36, ATP10B, SDHA, MGAT2, FARS2, MCM5, RAB3GAP2, PAQR6, SERBP1, DENND5A, FGFR3, AP5Z1, PMM2, CST3, TPP1, BLTP1, COL4A2, ARL6, ST3GAL5, RERE, SMARCE1, RFT1, FANCF, ATP6V1A, PIEZO2, CLN6, KLRC4, TIMM50, CEP126, FAT2, FYN, GLA, UBE2T, PRPH, MBIP, KMT2A, NANOS1, MPC1, PLAA, DHCR24, PRODH, NF2, FLRT3, TRMT5, CNTN2, FIG4, VPS13A, DNM2, SACS, FKTN, DYNC1H1, SLC25A1, NIPBL, HYLS1, SEC24D, HCCS, FGF8, TLR4, OFD1, BUB1, VAMP1, PTS, PEX16, NOTCH3, EIF2B2, HSPB1, BUB3, IL23R, CEP15, ATXN2, ALDH5A1, CACNA1G, NEFL, GNAO1, GPSM2, WAC, DHTKD1, MSMO1, CFL1, TUBB3, HECTD4, PIGA, SLC25A18, BSCL2, SYT1, HRAS, ALDH3A2, TRPM3, SURF1, COL1A2, MBTPS2, ARHGAP21, POLG2, SYNGAP1, EIF4G1, SLIRP, STAT4, NDUFS4, RCAN1, MAD2L2, ERH, GIGYF2, ATXN7, MOCS1, FMR1, UBE3A, FLRT1, DIAPH3, FLI1, TBC1D24, DCAF12, IRF2BPL, SETBP1, TAF13, TTC8, HS6ST3, HERC2, TOMM40, GJA1, MFSD2A, ABCG5, TECPR2, CCT5, DCLK2, CLTC, EMG1, CC2D2A, POLR3A, KDM6A, SC5D, ATXN3, QDPR, DEPTOR, HSD17B4, SLC52A3, ADSL, AHCY, UBTF, SCN8A, TK2, RNF10, ADSS1, FGFR2, TMEM123, KIF5A, ITPR1, PEX19, AMT, BLM, MYT1L, POMK, KCNA1, NFIA, ERLIN2, PLA2G6, PTPRA, AP3B2, SEC23B, SCN3A, CA12, C11orf87, ADAM19, GTF2H5, STXBP1, MYO10

Column: final_pnc_supptables_bhad142.xlsx-Table_S14-Unnamed_93
Caption: HumanHap550 Genotyping BeadChip v1.1, Illumina HumanHap550 Genotyping BeadChip v3, and the Affymetrix AxiomExpress platform (**Supplementary Table 1**)  Click here for additional data file
Genes (186): MOG, COL2A1, ATXN10, COASY, VPS13A, PIGA, MOB3B, TF, NT5C2, CACNA1G, SAMD9L, KATNIP, TBC1D24, LSM14A, NDUFV2, TRMT5, FOXG1, SEC24C, RNF13, SLC52A2, RHBDD2, KCNQ3, GSN, INA, TCTN1, UBA1, ARL6IP1, HACE1, GNAS, COQ8A, FAM161A, PLA2G6, MYRF, FAM20C, HRAS, NIPBL, MOCS2, ANK3, COMT, CA4, PRKAG2, GABRA1, RNF213, COL3A1, DNA2, GLE1, HPRT1, PITPNM3, FGFR1, FLII, NOTCH2, SCN8A, ATXN2, DNM2, TUBB3, GNB1, ATXN3, AGA, SLC12A1, MED12, BRCA2, SNCA, TNRC6B, C3orf70, ADSL, FLRT1, TP53RK, PANK2, PRPS1, CC2D2A, PAK1, NLGN4X, PPP1CB, SNX14, SNRPB, GOLGA7, ARNT2, KIF14, APOD, SETD7, KCNQ2, PLAA, PTCHD1, ALDH7A1, SNX32, TECPR2, POLG2, ALDH1A3, RBPJ, FHL1, TUFM, CEP126, KMT2A, GNRH1, BCL11B, FGFR3, ADPRS, SCN3A, FANCC, ADAM23, CLIC2, NDRG1, HSPB1, SPARCL1, POMK, WDR73, IGF2, VPS35, ZNF616, MLH1, GNAQ, ASAH1, FGF14, SLC25A1, TAF2, CCND2, AARS2, SCN1A, FTO, SNX10, PEX2, ENG, IFT80, LMO1, SLC6A1, SLC30A10, ABCC8, RARS2, TK2, PDE11A, PNPT1, DENND5A, ZNHIT3, STIM1, PEX16, TAF1, TBX2, SLC12A5, WASHC5, DKK3, ADK, GNPTG, ARHGAP31, SC5D, AKT1, PLCE1, HES6, TRAPPC2L, SCN2A, B3GALT1, BICD1, OCIAD1, PPM1D, AIPL1, TTC8, KCNA1, BIRC5, FKTN, PIK3R2, IL23R, BUB1B, UQCR10, PIK3CA, BTD, VCP, LPL, TMEM231, GAA, SLC4A10, ASS1, SDHB, YWHAH, CLCN4, VHL, MGST3, FAABTP, CACNA1H, LTBP4, FOXRED1, CMTM5, KIAA0232, IFIH1, DCX, KY, COG8, FGFR2

Column: final_pnc_supptables_bhad142.xlsx-Table_S14-Unnamed_94
Caption: HumanHap550 Genotyping BeadChip v1.1, Illumina HumanHap550 Genotyping BeadChip v3, and the Affymetrix AxiomExpress platform (**Supplementary Table 1**)  Click here for additional data file
Genes (181): SELENOH, FDX2, DLX1, GMPPB, GNRHR, FLRT1, SDHAF2, PRNP, NOP56, RETSAT, WDR73, STRADA, HSD17B4, MTMR2, GPC4, RECQL4, CEP78, ALDH18A1, PRMT7, SASS6, DCPS, IVNS1ABP, ENTPD1, SCN1A, LMX1B, DNMT1, CC2D2A, FUS, FGFR1, DNM1, SEMA4A, HNRNPU, FAM181B, NAP1L4, USP9Y, SEZ6L, VAC14, SLC35A2, OTUD7B, KMT2A, SUFU, PIBF1, CRB1, FBP1, PHYH, DGUOK, ZMYND15, PRPS1, KCND3, SLC25A19, IMPG2, RNASEH2C, ARLN, GNRH1, FBXO7, ZSWIM6, DOCK6, IFT80, SLC18A2, AP5Z1, FBXL4, ARSI, SHROOM4, HSPB1, HRAS, MME, ALDH3A2, TYROBP, NPAP1, KCNT1, TUBA4A, DDHD2, HSPG2, WDR35, SDHA, BSCL2, ASPM, RTN1, EPCAM, ATXN3, USH2A, RSRP1, WDR11, PLA2G6, ATAD1, CEP120, PEX19, CIB2, FANCD2, HARS1, MGAT2, PANK2, TBP, AMPD2, KHDC4, OSBPL1A, GABRA1, ADAMTSL1, CDON, COL4A1, ORC1, FLRT3, PEX2, ABCD1, PDF, SLC30A10, PMP22, ABCC8, FLVCR1, TPI1, CLTC, ARVCF, B9D1, DYNC1H1, FGFR3, ALPL, HYDIN, VCP, TBC1D20, TFDP2, PLAA, ARID1B, NEUROD6, ERLIN2, CARS2, SLC6A8, USP8, AP3B2, SARDH, AP4M1, CLCN7, SPG21, FBN1, FKTN, FH, RFT1, PLP1, CST3, ZEB2, GINS1, MAP1LC3B, FADS1, NTN1, FGF12, AARS2, KCNQ3, EFNB2, PAH, BPTF, FANCG, ALMS1, DNAJB2, TMEM231, ATXN7, RAB3GAP2, GNA14, TNPO2, KIF5A, ARHGAP31, EIF2AK3, COG6, ATXN2, EIF2B5, PAK2, NLGN4X, DGKB, RNF216, UBTF, GLE1, NTM, PIK3CA, GAA, ADSL, SLC25A15, ADPRS, GPSM2, CLCN4, SYCE1, SLC9A7, APOD, BEX1

Column: final_pnc_supptables_bhad142.xlsx-Table_S14-Unnamed_95
Caption: HumanHap550 Genotyping BeadChip v1.1, Illumina HumanHap550 Genotyping BeadChip v3, and the Affymetrix AxiomExpress platform (**Supplementary Table 1**)  Click here for additional data file
Genes (187): POMT2, ARV1, GMPPB, KAT5, WDFY3, IER3IP1, MBTPS2, GPT2, SLC12A5, FH, CEP55, LRP4, CDK5RAP2, PRR11, PIK3CA, FGF8, PHIP, KLHL23, AMMECR1, IP6K2, PMS2, MTHFR, AGA, SCN8A, SEMA4A, SCN3A, SLC2A10, ARL13B, SERPINF2, PITPNM3, KIT, FGFR3, EPB41L3, CDON, TAC3, SDHB, SPTLC2, ABCC8, PLA2G6, TRMT10C, FKTN, FGFR1, SLC30A10, AP1S2, PEX5, OCIAD2, ALDOB, OFD1, ALDH7A1, TOX, DPYSL3, EMX2, FANCB, NDUFA12, SCN1B, CACNA1A, IFT52, STRADA, GNRHR, GJB1, TNXB, SLC9A6, PCDH15, CEP57, PYCR2, PANK2, BHLHE22, CTNNA2, FADS1, TMTC2, TREM2, ASPM, ABCD1, FANCE, SUMF1, BPTF, ATXN3, COL3A1, KCNB1, TBK1, IRF2BPL, TERF2, APP, TMEM106B, NFIB, CLP1, CTSH, FGF12, ADCY6, SURF1, DHCR7, GNAS, SCN1A, CEP78, BRAF, RGCC, SERINC3, PPP2R5D, HSD17B4, FOXG1, RAB39B, ITPA, CTNND1, CA2, FDX2, MAD2L2, PIBF1, HECW2, CCDC47, KCND3, POMK, KCNH1, NUP50, GABRA1, FBXO7, ATXN7, ABHD12, WDR45, CTNNB1, MBNL2, TPP1, ATXN1, FAN1, TP53, SELENOH, CDC45, MLLT11, GAN, FLRT3, TECPR2, NCK2, PGAP1, RPGRIP1, CYP7B1, EIF4G1, KIAA1143, SMS, ALX3, SC5D, PMS1, TIMP2, TSEN34, MGAT2, MME, ARSA, SDHD, HDAC2, DPP6, GJB2, SLC52A2, KATNIP, TTC8, CLTC, PEX3, ARHGAP31, DMPK, KMT2A, GLUL, CEBPZOS, PNPLA6, GLUD1, LHPP, ALDH3A2, AKT1, TDP1, DENND5A, MAGEL2, GDAP1L1, CKB, IFT80, VCP, ATXN10, SH3PXD2A, PEX2, LINGO1, NF2, GNPAT, JPH3, POMGNT2, PDE4B, TUBB4A, SCN2B, HABP4, NOTCH3, TRMT5, HRAS, DKK1

Column: final_pnc_supptables_bhad142.xlsx-Table_S14-Unnamed_96
Caption: HumanHap550 Genotyping BeadChip v1.1, Illumina HumanHap550 Genotyping BeadChip v3, and the Affymetrix AxiomExpress platform (**Supplementary Table 1**)  Click here for additional data file
Genes (181): ABCG5, KCNN3, IYD, CYP7B1, SMS, CCDC88A, PIGH, SLC16A2, ADCY1, PHIP, PLA2G6, FLRT3, CUL4B, RELA, ORC4, DOCK6, MAP4K5, WDR62, AP4M1, KIF22, KMT2C, MED17, CPT1C, ASCL1, FH, ARHGEF9, KIF11, ALDH3A2, NR4A3, MICU1, FBXO7, PLP1, SIKE1, FANCM, GPC3, TNXB, WDR35, AGA, PEX16, SURF1, CSPP1, FOXRED1, CLNS1A, ATXN2, FBP1, CEP126, GLB1, FGF14, MEFV, AARS2, HERC1, SLC39A14, TRIM27, ALG6, C14orf132, ELF2, MMAB, DEAF1, DNM2, BLTP1, SDHC, LPL, ASPM, SMG9, MPL, KARS1, VANGL1, DHCR7, CIITA, PHTF2, MOCS1, GSN, HRAS, DMRTA2, ARID1B, ITM2C, SGPL1, CACNA1F, FTO, COASY, RHOBTB2, KCNT1, TPP1, NOTCH3, FAM234B, SATB2, HFM1, PMP22, UBE3A, FDFT1, CRB1, IER3IP1, SCN8A, GSDMB, POLG2, NIPA1, CTNNA2, PTS, TSPAN6, FTL, ATP6AP2, SDHB, FBN1, BSCL2, VSTM2B, SDHA, POMK, DNA2, TMCO1, PDE8B, TBCE, PMS1, NPAP1, AMPD3, KIF2A, CBX7, SYNJ1, DENND5A, WDR73, KCNQ2, ATXN7, LRATD1, NF2, KCTD7, GNE, SF3B1, PEX5, HSD17B4, RNASEH2C, CLP1, NDUFS8, CARS2, PIK3CA, ADAR, NME1, VHL, MID1, XPR1, KCNJ11, PTCHD1, CRX, MLH1, TYROBP, RAB3GAP1, VAMP1, HYLS1, MPLKIP, NLGN4X, FGF12, PDZRN3, NUP37, RPL5, WHRN, USP49, KIDINS220, TMEM231, JRK, MFN2, EPCAM, LGI1, CACNA1B, NFIX, MT1M, OSTM1, KCNB1, FGF8, THY1, DNAJB2, JAG1, PHYHIP, MTFMT, PNPLA6, EPB41L5, PIK3R2, SGCE, ZNF608, FKTN, LIPT1, ABCD1, FANCF, PDE1C

Column: final_pnc_supptables_bhad142.xlsx-Table_S14-Unnamed_97
Caption: HumanHap550 Genotyping BeadChip v1.1, Illumina HumanHap550 Genotyping BeadChip v3, and the Affymetrix AxiomExpress platform (**Supplementary Table 1**)  Click here for additional data file
Genes (183): GNA11, NOP10, SDHB, BRAT1, SLC30A9, ELP2, GPSM2, GPT2, SQSTM1, RMND1, SDHA, ADAR, NAXE, TUBB, UCHL1, SLC35A2, MME, NLGN4X, SLC6A8, ADCY2, NF1, FIG4, WDR48, HYLS1, PIGT, FGFR1, JRK, KRAS, NDUFA13, ANXA5, SLC35F2, SDHD, ALX3, SLC25A19, ORMDL3, PRNP, DKC1, PAK3, SCN3A, LRRN3, SNCAIP, UBQLN2, LMX1B, CUL4B, FOXG1, KIF5A, TPPP, DPAGT1, ATXN2, ADSL, AARS2, FTO, AP4S1, TRMT5, EIF2S3, SHPK, PLP1, TRIM37, PHLDA1, C6orf62, CCT5, PMS2, AHCY, SCARB2, ATG5, BLTP1, TPP1, PTBP1, SMAD3, PSMD4, TREM2, DMPK, SACS, AFG3L2, CTNNB1, PIBF1, ATAD3A, ALAD, ARG1, CYP2U1, WASHC5, PEX19, AGA, PIGH, ATXN10, KIF5C, PGAP1, PLA2G6, VPS13A, CCBE1, CLIP2, MFN2, TMEM106B, SLC30A10, HSD17B4, ATP6V0A2, NGLY1, GNAQ, FADS2, HSPB8, TUBB3, SCO1, DGUOK, ERBB4, ANKRD40, TAF2, DCAF17, PROKR2, PCCA, RAB10, FANCA, CEP152, WDR35, SCN2A, FBN1, ALDH5A1, EP300, CIZ1, MTO1, FGFR2, GLI3, CCR1, FBXL16, CBX2, ATXN1, EHMT1, MEIS1, SYNJ1, GMPPB, SYN1, ACTL6B, NALCN, PYCR2, CPA6, DKK1, IL23R, SLC25A4, PDGFC, NREP, NIPBL, CPT1C, SORL1, EZR, FH, OGDHL, AP3B1, KCNA2, EMX2, RAB3GAP2, NCK2, CACNA1E, UCP2, SLC35D2, BEST1, VPS37A, SDHC, PRPS1, GLI2, PRKCG, SAMD9L, GNAS, FKTN, KCNAB2, PFN2, CHRNB1, UBTF, BPTF, MPC1, TAF13, TRIM32, PRODH, CSPP1, ARID1B, TBC1D24, TMEM231, TSPAN7, MOCS1, ALDH6A1, RPL13, B9D2, KCNQ3, SNCA, ARHGEF2

Column: final_pnc_supptables_bhad142.xlsx-Table_S14-Unnamed_98
Caption: HumanHap550 Genotyping BeadChip v1.1, Illumina HumanHap550 Genotyping BeadChip v3, and the Affymetrix AxiomExpress platform (**Supplementary Table 1**)  Click here for additional data file
Genes (185): SDHB, SDHC, NOTCH3, KMT2A, SMG9, TRPC1, PABPN1, PCSK9, CLN3, HERC2, PIBF1, ARL6IP1, NLRC4, IKBKG, PACS1, ATXN7, SEZ6L2, OIP5, TNFSF15, ERLIN2, SSTR2, FRMD4A, NR4A3, GLDC, GSDMA, FAM13A, GLI3, ATP6V0A2, ALDOA, CAMTA1, TCTN2, SLC25A1, PEX16, PCCB, BPTF, SSR2, POMT2, RNF144A, HECW2, FDFT1, RIF1, FGFR1, NDUFAF5, LRCH2, MME, COL11A2, PTBP2, SOD1, PDCD10, KCND3, TMCO1, PPP3CA, RASGRP3, TMEM231, BTD, KIAA0586, GBA2, NDUFV2, B9D1, D2HGDH, MVK, CHD9, KIF2A, GNA11, BMPR1A, GMPPB, BTBD17, ERGIC1, CLTC, FUS, ETS2, DSTYK, CLPB, ATOSA, CEP120, PMP2, PARD6B, LMNB1, IRF2BPL, TOMM40, SZT2, HSD17B10, PYCR1, ALG6, KATNIP, ROBO3, TPP1, PGAP1, RNASEH2C, FLRT1, SDHA, HIF1A, PER3, TCF4, CKB, PEG10, SCARB2, SMARCA2, CUL4B, DMD, SCN2A, TSEN34, FARS2, FGF12, PIEZO2, POMK, WDR45B, HDAC9, LIFR, ATXN2, ARVCF, KIF14, SCN3A, TXN2, TAF1, SDHD, KLC1, ALDH3A2, SMARCB1, ABCD1, FANCC, FANCG, BUB3, DYNC1H1, CACNA1H, NOTCH2, IGHMBP2, VAMP1, IFIH1, ASPHD1, GTF2IRD1, NFIX, FANCI, NRXN1, CACNB4, PRSS12, MYH14, SYNJ1, KCNQ1, MRO, MLH1, SLC39A14, PMM2, ATRIP, SOCS6, HSD17B4, MBTPS2, SLC12A6, GALNT6, ARL13B, KCNJ11, SLX4, MPC1, CACNA1D, HSPB1, RECQL4, MOCS2, BMPER, MARS2, SCN1A, ADIPOR1, CTSD, ATXN3, FOXG1, MAD2L2, ADSL, CSTB, MED12, PIK3CA, MGAT2, NR2E3, KCTD6, PYCR2, KCNA2, MN1, TPI1, TUBA1A, CBFA2T2, GTF2H5, KCNMA1, SARDH, ST3GAL5, ANG, SLC18A2, CPT1C

Column: final_pnc_supptables_bhad142.xlsx-Table_S14-Unnamed_99
Caption: HumanHap550 Genotyping BeadChip v1.1, Illumina HumanHap550 Genotyping BeadChip v3, and the Affymetrix AxiomExpress platform (**Supplementary Table 1**)  Click here for additional data file
Genes (180): ALS2, SUFU, DNAJC12, MED17, PIK3R2, HSPB1, TCTN2, OTUD6B, KDM1A, VCP, CC2D2A, CLTC, ARID1B, AP4B1, PSMD3, PAQR8, BICD2, ABCC8, KPNA5, PGAP1, DLAT, TAF13, MPV17, HPRT1, NFIB, HERC2, UCHL1, PYCR2, NTRK3, FGF12, BRAT1, FANCD2, ITM2B, SDHA, ALDH18A1, PIGO, FMR1, KCTD7, STX16, CNOT4, ABCC5, HCRT, CEP120, CAMTA1, SARDH, NUS1, PMS2, ASAH1, SCN9A, RYR1, PNPLA6, NOTCH3, FANCB, TK2, KCNH1, DTNA, TAFA5, CLN3, MOCS2, CADM1, RND3, CTNNB1, OTOF, ARHGAP31, HSPB8, SCN2A, KIF5B, MFAP2, TMEM106B, SEMA6D, FAM161A, KCNT1, MAGEL2, GP1BA, RBM17, NODAL, RECQL4, USP37, LMBRD1, SDHB, TP53RK, POMK, GLI3, KIDINS220, PLEKHH2, ALG14, GMPPB, MLH1, SQSTM1, GJB2, SLC25A12, MID1, TARDBP, ZFR, UBE3A, NRDC, ME1, ZSCAN2, TBX2, GMPPA, SMO, PIK3CA, MME, CIRSR, SMC3, DOCK6, GTF2H5, KMT2C, FBXL4, BRD4, KIF5A, KLHL7, COL17A1, ADRA2A, MRE11, SMAD4, SDHC, CPT1C, PFDN5, KCNC3, FGD1, MBTPS2, SCN3A, SMARCA4, CBLB, POLE2, RNF125, PRKDC, DDHD1, BUB3, MGMT, CTNND2, SCN8A, ASPHD1, UBTF, SCN2B, HRAS, ICOSLG, CPEB1, MGP, ALAD, TRMT5, HYLS1, PLEC, CLN6, TRAPPC11, MPZ, PNPLA8, SURF1, DACH1, VPS13A, BCL2L2, NFKB2, IFIH1, HIBCH, GAD2, CCT5, SLC9A6, CEP41, ASPM, FTL, FBN1, TMCO1, CDK6, ARID2, CCR1, GABRA1, RNASEH2C, PEG3, SLC7A14, BMP4, PPM1D, ALPL, STAM, NMNAT1, DNM1, SRGAP2, DKC1, FGFR3, SMCHD1

Column: final_pnc_supptables_bhad142.xlsx-Table_S14-Unnamed_100
Caption: HumanHap550 Genotyping BeadChip v1.1, Illumina HumanHap550 Genotyping BeadChip v3, and the Affymetrix AxiomExpress platform (**Supplementary Table 1**)  Click here for additional data file
Genes (177): SLC6A12, UBAC2, PGM3, ZMYND15, AP1S2, MPZ, HACE1, SUFU, AGA, NDUFAF6, COQ8A, MAD2L2, OFD1, KIF22, PACS1, TK2, FLVCR1, MLH1, FH, RNASEH2A, HIPK1, SNIP1, IFT80, GFM1, KLF9, STXBP3, MPL, CD24, COL1A1, ZSWIM6, KDM5B, GNAO1, TREM2, EPCAM, HCN1, RPAP2, BLTP1, LARGE1, AIFM1, FANCF, USP6NL, RPL11, DNAJC13, DEAF1, FGFR2, UCP2, FGFR1, GNG3, SCN8A, SDHD, GNS, LSM8, AARS2, CLP1, MYL6, AMPD2, SEMA4D, TRAPPC4, IL6ST, MOG, WASHC5, NDUFAF5, AGT, LRP5, TIMM50, SLC12A5, RNASEH2B, SDHB, PPFIBP1, SACS, ARID1B, GPC3, SNCA, ASXL3, GABBR2, ARL13B, ZC3H7B, TUBB3, TCTN1, ATXN3, CADM2, SMARCB1, CSNK2A1, MLXIPL, SEMA3E, TAF6, GRK3, FANCE, DOCK6, CDK10, NLGN4X, TRO, KYNU, SETD5, TBP, SCP2, PGAP1, MAPRE2, NUS1, TOMM40, POMK, STXBP1, COG2, CAMTA1, FTO, AP2M1, ORC4, SDHA, CC2D2A, KCNC3, SEZ6L, PRKAR1B, CLN5, FSTL1, GMPPB, RECQL4, ZBTB18, LINS1, SEMA4A, CA2, SCN1A, TMCO1, TGFBR2, PANK2, PI4KA, HERC2, SOCS2, HSPB1, PLA2G6, PIK3CA, KIF14, ALDOB, LATS1, DSTYK, HSPB8, PNPLA6, PYCR2, MOCS1, KIF5C, LYNX1, MED24, CTNNA2, MSI1, TPP1, PLP1, GTF2H5, STT3A, SON, KCNJ10, SQSTM1, CASK, KCNJ11, ZFYVE26, FKTN, PELI2, COL6A1, WDR48, CACNA1G, VCP, KMT2A, SC5D, SLC52A2, KCNQ2, ARMC5, MGP, BRF1, PNISR, SCN3A, PTS, HEG1, CNTN1, FLNB, SERINC5, DLX2, SHPK, VANGL1, UCHL1

Column: final_pnc_supptables_bhad142.xlsx-Table_S14-Unnamed_101
Caption: HumanHap550 Genotyping BeadChip v1.1, Illumina HumanHap550 Genotyping BeadChip v3, and the Affymetrix AxiomExpress platform (**Supplementary Table 1**)  Click here for additional data file
Genes (175): ADK, RAB39B, ZBTB18, ALG1, KIF5A, NTRK2, DSTYK, ALX3, FOXF1, PMM2, SDHD, ZNF678, FKTN, MINK1, CDH4, LTBP4, AEBP2, VCAN, SLC25A15, ERCC8, PRNP, AREL1, GTF2H5, MOCS2, TRAPPC6B, CUL4B, NDRG1, HPRT1, APC2, LYNX1, TBX3, SMG9, HECW2, PPP2R2C, TMCO1, KCNJ11, MICAL1, SYNGAP1, GMPPB, WDR45, CLN5, EIF2S3, RMND1, SDC3, AFF2, ATP1A3, GFAP, COL1A1, UBTF, CEP78, EML1, CCBE1, GLE1, SLC35A2, KIDINS220, TMEM209, SUFU, PAX6, CLP1, RNASEH2C, BSCL2, USH2A, EIF2B4, RHOBTB2, ALMS1, TP53RK, ATXN7, GPC6, AP1S2, FOXG1, NMNAT1, ADAM22, TRAPPC9, EPM2A, NEK1, APP, TUBB3, NDUFAF6, C1QL2, PSMD1, TOMM40, DLL4, SEMA3A, POMGNT2, BRAT1, MPPED2, NIPBL, LAS1L, DNM2, HES7, ADSL, GP9, ALDH6A1, CADPS, PEX2, NPAP1, ATXN10, FLII, PDE8B, KMT2A, PEX3, GM2A, THRA, IRS1, UBE3A, STX16, POMK, UCHL1, COL6A2, SOX1, HSD17B4, MTHFR, FRRS1L, TBC1D24, PHYHIPL, EFHC1, SDHC, PAK1, NAXE, BLTP1, DHCR7, DOCK7, ZWINT, MED12, TGFBR3, PMS1, SLC30A10, CC2D2A, DLX5, MRE11, ASNS, SUOX, CIITA, TRPV6, SETBP1, ATM, CABLES1, HNRNPUL1, AARS2, ZNF462, HAPLN2, DMPK, NDUFA12, PCNT, CACNA1A, KIF5C, PDE11A, PLP1, VPS13A, COG6, DYNC1H1, SACS, AMT, CEP126, KATNIP, SCNM1, SLC52A2, ATXN1, FMR1, SPCS3, GNAS, SMAD3, EPCAM, RNASEH2B, SCN1B, MOB3B, COG5, SDHB, PIGA, CYP7B1, SYT1, FBXO7, ZNF408, STXBP1, ATXN3

Column: final_pnc_supptables_bhad142.xlsx-Table_S14-Unnamed_102
Caption: HumanHap550 Genotyping BeadChip v1.1, Illumina HumanHap550 Genotyping BeadChip v3, and the Affymetrix AxiomExpress platform (**Supplementary Table 1**)  Click here for additional data file
Genes (178): TK2, DLX6, MPZ, HSPB1, PEX2, PDP1, FAXDC2, ATXN3, PLAGL1, DPAGT1, PCDH19, TMCO1, GLUD1, MSH6, ASNS, PIK3CA, STIL, CIITA, DNAJC13, ALDH18A1, CLP1, HDAC5, KMT2A, CLTC, CACNA1G, ARCN1, RPL10A, CCDC22, HIF1A, KCNB1, SF3B5, RANGAP1, AHCY, MED17, DNAJB2, HERC2, SMAD4, ZNF521, SLC25A19, RAP1GAP2, SPTBN1, RNF216, TRAPPC11, PDE4DIP, RAB3GAP1, SYT1, TBX6, DEPTOR, TCTN1, CACNB4, CELSR2, LINS1, SSR3, KCNMA1, KCTD7, SLC16A2, KITLG, SCN1B, PIK3R2, PNPT1, SQSTM1, PMP22, SLC9A6, PRDM16, SLC30A10, GMPPB, AFF3, MPL, IL17RD, SALL1, ARHGAP31, TCTN2, UNC5D, ZBTB18, GABRG1, FGF12, VPS26A, PMS1, TAF13, CEP57, CLN5, PEX5, SCN3A, BRCA1, CKAP5, SPG21, RAD21, PEX16, CNTNAP1, FLNA, SCN9A, LARGE1, COMT, RPL8, PRPS1, UBE3A, QKI, EPHA4, ELN, ALPL, NRL, PAK5, TAF1, SUFU, COL6A3, HYLS1, AP1S2, FANCG, NAXE, MOG, COQ8A, PRUNE1, CALM1, NGLY1, DNA2, SCN1A, CIB2, ADK, VCP, SET, HS6ST1, CAMTA1, PIGA, NDRG4, MT3, ATXN1, FAR1, GIGYF2, NUP37, GOLIM4, KLHL24, TP53RK, UBTF, ADSL, TMEM123, RAB3GAP2, RHOBTB2, SETBP1, ATP6AP2, SHROOM4, D2HGDH, SEMA4A, MYL6, MGAT2, GNAS, SETD2, FANCI, BSCL2, ALDH6A1, ITM2B, TBCD, FANCM, PMS2, ARFGAP2, CTC1, HACE1, ABCD1, SCP2, KDM6A, TBCE, DLL3, MCM3AP, SLC22A5, HSP90B1, GPSM2, TRMT5, CCDC174, PDE11A, ALDH1A3, COBL, KCNN3, HSPA9, DNAL4, SDHD, IKBKG, SYN1, DNM1, EML1
